Paper: PMC8497824 (part 3 of 4)
Source: Rummagene, which extracts columns of genes from supplementary tables. Genes are given as human symbols even where the study used another organism, and not in the table's order.

Column: Table_1.xlsx-Sheet_1-Unnamed_0
Caption: while TCF7 and ZBTB16 were only upregulated with T-BET overexpression ( Figure 1A ; **Supplementary Table 1**)  Click here for additional data file
Genes (540): ABCC4, ACER3, ACKR2, ACOT8, ACTN1, ADAM8, ADGRE5, ADM, ADRB2, AHNAK, AHSP, AIF1, AIMP2, AKAP12, AKAP19, AKNA, ALDH1A1, ALOX5AP, AMMECR1, AMZ2, ANXA2, ANXA5, APMAP, APOL4, AQP1, ARHGAP1, ARHGEF3, ARL4C, ARL6IP1, ARL8A, ASH2L, ATP2A2, ATP2B4, ATP5MC2, ATXN7, AUTS2, B2M, B3GALNT1, B3GNT7, B4GALT1, BACE2, BCL2L12, BEX3, BLNK, BLVRB, BMF, BMP2K, BRD3, BTG2, C1QTNF4, C1orf162, CALR, CAMLG, CARD16, CARD9, CAT, CATSPER1, CAV2, CAVIN1, CBLB, CCDC159, CCL23, CCND2, CCR1, CCR7, CD1A, CD1C, CD2, CD22, CD244, CD300A, CD300LB, CD34, CD38, CD44, CD47, CD52, CD59, CD74, CD81, CDC42EP3, CDC42EP4, CDH1, CDK19, CDK2, CEBPB, CENPH, CHCHD10, CHST11, CHST12, CHST2, CIB3, CLEC10A, CLEC11A, CLN5, CLTC, CLU, CMC1, CNN3, COA6, COMMD6, CORO1A, CPA3, CPB1, CRIM1, CRLS1, CSGALNACT2, CST7, CTSG, CTSO, CX3CR1, CXCR3, CXXC5, CYBB, CYLD, CYP1B1, CYRIA, CYRIB, CYTH4, DAB2, DAG1, DDX21, DEGS2, DEPTOR, DESI1, DHCR24, DHCR7, DHRS1, DHRS3, DHRS9, DLC1, DLG5, DNAJB6, DNAJC4, DOCK5, DUSP23, DUSP4, DYRK1B, ECI2, EEF2KMT, ELF4, EMC7, EMID1, ENPP2, EPAS1, EPHB3, EPSTI1, ETHE1, EVI2B, EVL, F12, FADS1, FADS2, FAM107B, FAM110A, FASN, FCER1A, FES, FGFBP2, FGR, FOSL2, FURIN, GAL, GAS2L1, GAS7, GASK1B, GATA2, GCSAML, GDE1, GDF11, GFOD1, GIMAP1, GIMAP2, GLCCI1, GLUL, GMPR, GNG8, GNPDA1, GP1BA, GPR27, GPR82, GPX1, GRN, GSTP1, GTF3C4, GXYLT2, GYPA, GYPB, GYPE, GZMB, GZMH, GZMK, H1-10, HACD1, HACD3, HBE1, HBG1, HBG2, HBP1, HCST, HDHD5, HECA, HEMGN, HERPUD1, HES1, HEXB, HIF1A, HK1, HLA-A, HLA-B, HLA-C, HLA-DRA, HMG20B, HMGCS1, HOMER3, HOPX, HP, HPGD, HSP90AA1, HSP90B1, HSPA5, HSPD1, HSPE1, HSPH1, HVCN1, ID1, ID2, ID3, IDNK, IFI16, IFITM2, IFNGR1, IFT25, IGFBP4, IKZF1, IKZF2, IKZF3, IL10RA, IL17RA, IL1B, IL2RG, IL4R, IL6R, IL7R, IMP4, INPP5K, INSIG1, INSM1, IP6K2, IRF1, IRF8, ITGA6, ITGAL, ITGB2, ITGB7, ITM2A, ITPR2, JAK1, JAML, JAZF1, JUNB, KCNJ12, KCNN4, KLF1, KLF2, KLHL24, KLRD1, LAMP2, LAPTM4A, LAPTM4B, LASP1, LCP1, LDLR, LEF1, LGALS9B, LGALS9C, LIX1L, LMO2, LPCAT3, LSM7, LST1, LTB, LTBP1, LTV1, LXN, LYAR, MACROH2A1, MAD1L1, MAGED1, MANF, MAP3K8, MAPKAPK2, MARCHF8, MAST4, MBNL3, MCM5, MDM2, MIB2, MINPP1, MIPEP, MNX1, MPC2, MPIG6B, MPO, MRPL4, MRPS6, MRTO4, MS4A1, MS4A3, MSL2, MSMO1, MTMR1, MYCN, MYL4, MYL6, MYLK, MYO5C, NABP1, NCLN, NCOA4, NCOR2, NCR3, NDFIP1, NDUFAB1, NDUFAF2, NDUFAF8, NECAB1, NECTIN1, NEDD4L, NEK7, NETO2, NFATC2, NHERF1, NIBAN2, NKG7, NME4, NOG, NOLC1, NOP16, NRGN, NUDT11, NUMA1, NXT2, OAF, OCIAD2, ODC1, OGFRL1, OPN3, ORAI2, ORMDL3, OSBP2, OSM, OTUD3, PA2G4, PAICS, PBX1, PCBP2, PCLAF, PDCD4, PDE6G, PDE7B, PEAK1, PECAM1, PF4, PFDN5, PGM2L1, PGP, PHACTR1, PHF6, PIK3C3, PIK3IP1, PIM1, PIM2, PLAAT4, PLAC8, PLEK, PLIN2, PLPP1, PNPLA4, POFUT4, PPA1, PPDPF, PPIF, PPP1R14A, PRDX1, PRDX3, PRDX4, PRKACB, PRKAR1A, PRMT2IP, PROK2, PRR5L, PRSS23, PRX, PSAP, PSMB9, PSMC4, PSME3, PSMG1, PTGER2, PTGS1, PTPRC, PTPRE, PUS1, RAB11B, RAB11FIP4, RAB27A, RAB27B, RAB31, RAB32, RAB37, RAB5B, RAB6B, RASSF4, RCHY1, RDH10, RFK, RFLNB, RFTN1, RGL4, RGS1, RIOX2, RIPOR2, RNASE6, RPL22L1, RPL27A, RPS20, RPS27L, RPS6KC1, RRN3, RUNX1, RUNX3, S100A4, S100A6, SAMHD1, SCD, SCD5, SCN3A, SDCBP, SDF2L1, SEL1L3, SEMA4D, SEPTIN6, SEPTIN9, SERPINB9, SERTAD2, SFT2D2, SH2D1A, SH2D2A, SH2D3C, SLA, SLAMF7, SLC18B1, SLC2A5, SLC30A1, SLC39A14, SLC39A8, SLC43A3, SLC45A3, SLC5A3, SLC8A3, SLCO4A1, SLFN5, SMIM14, SMIM3, SNAI1, SNX20, SNX5, SOX4, SPARC, SPINK2, SPN, SQLE, SREBF1, SRM, SRSF1, SSBP1, SSBP2, SSBP4, SSR1, STAM, STING1, STK17A, STK17B, STMN1, STX7, STXBP5, SUCNR1, SULT1A1, SURF4, SYK, SYT2, TAFA2, TAL1, TAOK3, TAPBP, TENT5C, TFRC, TGM2, THAP3, TIMM50, TIMP3, TINAGL1, TLE3, TMEM131L, TMEM158, TMSB10, TNFRSF19, TNFSF13B, TNIP1, TOX, TP53INP1, TPM4, TRAF3IP3, TSTD1, TTC39B, TUBA4A, TUBB6, TXNIP, TYROBP, UAP1, UCP2, UNC5B, VDAC1, VSIR, WASF1, WASF2, WDR36, WNT5B, XK, YBX3, YPEL1, YPEL3, YPEL5, YWHAG, ZMAT3, ZNF366, ZNF593, ZNF609, ZNF683

Column: Table_1.xlsx-Sheet_1-Unnamed_5
Caption: while TCF7 and ZBTB16 were only upregulated with T-BET overexpression ( Figure 1A ; **Supplementary Table 1**)  Click here for additional data file
Genes (1338): AAK1, ABCA1, ABCA6, ABCC1, ABCC4, ABCG1, ABHD2, ABHD4, ABHD8, ABI3, ABITRAM, ABRACL, ABRAXAS1, ABTB3, ACADVL, ACKR2, ACLY, ACO1, ACOT11, ACP3, ACSL4, ACTG1, ACTR10, ADAM8, ADAP2, ADD1, ADGRE5, ADGRG3, ADRB2, AEBP1, AEN, AHCY, AHNAK, AHRR, AHSP, AIMP1, AIMP2, AK2, AK4, AKNA, ALDH1A1, ALDH6A1, ALG6, ALOX5, ALOX5AP, AMMECR1, ANGPT2, ANKRD13A, ANXA2, ANXA2R, ANXA5, AOX1, AP3S1, APLP2, APMAP, APOC1, APOL4, AQP1, AR, ARB2A, ARG2, ARHGAP1, ARHGAP30, ARHGEF17, ARHGEF3, ARID5A, ARID5B, ARL4C, ARL6IP1, ARL8A, ARMC6, ARPC5L, ARRB2, ARRDC3, ARSB, ASGR1, ASH2L, ATF7IP, ATIC, ATP1B3, ATP2A2, ATP2B4, ATP5MC3, ATP5PB, ATP6V0A2, ATP6V0B, ATP6V0E2, ATP7B, ATRX, ATXN7, AUP1, AURKA, AZIN1, B2M, B3GALNT1, B3GALT4, B3GALT6, B3GNT7, B4GALT1, BAALC, BATF, BCAP31, BCAT1, BCL2, BCL2L11, BCL2L12, BCS1L, BEX1, BEX2, BEX3, BHLHE40, BLNK, BLVRB, BMF, BMP2K, BMP3, BMX, BNIP3, BOLA3, BRD7, BRIX1, BST2, BTG2, BTLA, BZW2, C12orf76, C1QBP, C1R, C1S, C1orf162, C21orf58, CA1, CA12, CA8, CAD, CALHM6, CALM3, CALR, CALU, CAMK2G, CAMLG, CANX, CAPZB, CARD16, CARHSP1, CARS2, CASP8, CAT, CATSPER1, CAV2, CAVIN1, CAVIN2, CBLB, CBX2, CCDC69, CCL2, CCL23, CCL4, CCND1, CCND2, CCND3, CCNG2, CCNJL, CCPG1, CCR1, CCR2, CCR3, CCR7, CCRL2, CCT2, CCT5, CCT6A, CCT7, CD164, CD177, CD1A, CD1C, CD1D, CD1E, CD2, CD200R1, CD22, CD244, CD300A, CD33, CD34, CD37, CD38, CD40, CD47, CD48, CD74, CD81, CD86, CD93, CD96, CD99, CDC25C, CDC42EP3, CDC42EP4, CDH23, CDK19, CDK2, CDKN2D, CEACAM4, CEBPA, CEBPB, CEBPD, CFP, CHAF1B, CHCHD1, CHCHD10, CHCHD7, CHRNA3, CHRNB4, CHST11, CHST12, CHST13, CHST2, CHSY1, CIB3, CISD1, CISH, CKAP4, CKB, CKLF, CLCN3, CLDN10, CLEC10A, CLEC11A, CLEC12A, CLN5, CLTC, CLU, CMBL, CMC1, CMPK2, CNR2, COA4, COLGALT1, COPRS, COPS3, CORO1A, CORO1C, CPA3, CPB1, CPD, CPQ, CPT1A, CRELD2, CRIM1, CRISP3, CRLS1, CRY1, CSF1R, CST7, CSTA, CTBP2, CTDSP2, CTSB, CTSC, CTSG, CUL4A, CX3CR1, CXCL8, CXCR3, CXCR4, CXCR5, CXXC5, CYBB, CYC1, CYCS, CYLD, CYP1B1, CYP2S1, CYRIB, CYSTM1, CYTH4, DAB2, DACH1, DBI, DCBLD2, DCTPP1, DCUN1D5, DDAH1, DDIT4, DDX18, DDX21, DDX24, DDX31, DDX39A, DENR, DEPDC1B, DEPTOR, DESI2, DGAT2, DHCR24, DHCR7, DHODH, DHRS3, DHRS9, DHX9, DISC1, DKC1, DNAJB6, DNAJC1, DNM2, DOCK10, DOCK5, DOK1, DPP10, DUSP23, DUSP3, DUSP4, DZIP3, EBNA1BP2, EEF1E1, EFNA1, EHD3, EI24, EIF1AX, EIF2S1, ELANE, ELF4, ELK3, ELOVL3, EMC8, EMID1, EML2, EMP1, ENHO, ENO1, ENOPH1, ENTPD1, ENTR1, EOMES, EPAS1, EPB41, EPB41L2, EPHB6, EPRS1, EPS15, EPSTI1, EPX, ERCC1, EREG, ETHE1, ETS1, ETS2, EVA1B, EVI2A, EVI2B, EVL, EXOC7, F2RL3, F3, FADS1, FADS2, FAM107B, FAM110A, FAM111A, FAM178B, FARP1, FASLG, FASTKD2, FASTKD4, FBXO27, FBXO46, FBXO7, FCER1A, FCGRT, FCMR, FDFT1, FDPS, FES, FGFBP2, FGFR1, FGL2, FGR, FHL2, FJX1, FKBP4, FLNB, FLNC, FLVCR1, FNBP1, FOXN3, FOXP1, FRAT1, FRAT2, FRYL, FSCN1, FTL, FURIN, FXN, FXYD6, GALM, GAN, GAPDH, GAPT, GAR1, GAS2L1, GASK1B, GATAD2A, GATD1, GBP2, GBP4, GCH1, GCSAML, GDF11, GEMIN8, GFOD1, GIMAP1, GIMAP2, GIMAP4, GIMAP6, GLT1D1, GLUL, GLYCTK, GMPR, GNAI1, GNAS, GNB4, GNG2, GNG8, GNL1, GNPDA1, GP1BA, GPA33, GPATCH4, GPCPD1, GPR153, GPR35, GPX1, GREB1, GRK3, GRN, GRWD1, GSE1, GSTP1, GTF2A2, GTF3A, GTPBP2, GTPBP4, GTPBP8, GXYLT2, GYPA, GYPB, GYPE, GZMA, GZMB, GZMH, GZMK, H1-10, H2AC20, H4C2, H6PD, HACD1, HACD3, HBB, HBD, HBE1, HBG1, HBG2, HBP1, HCST, HDAC1, HDAC7, HDHD5, HDIP1, HECA, HENMT1, HERC3, HERC5, HERPUD1, HES6, HEXB, HHEX, HIGD1A, HK1, HLA-A, HLA-B, HLA-C, HLA-E, HLA-F, HMG20B, HMGB2, HMGCS1, HMOX1, HNRNPAB, HNRNPUL1, HOPX, HP, HPGD, HRH2, HSD17B11, HSP90AA1, HSPA5, HSPA8, HSPA9, HSPD1, HSPE1, HSPG2, HSPH1, HTRA2, HTRA3, HVCN1, HYAL3, HYOU1, ID1, ID2, ID3, IDH1, IDUA, IER2, IFI16, IFITM2, IFNGR1, IFT25, IGBP1, IGF2R, IGFBP7, IGLL1, IKZF1, IKZF2, IKZF3, IL10RA, IL13RA1, IL16, IL17RA, IL18, IL1B, IL27RA, IL2RB, IL2RG, IL33R, IL6R, IMP3, IMP4, INAFM2, INKA1, INPP1, INPP5F, INSIG1, INSM1, IQGAP1, IRAG2, IRF1, IRF7, IRF8, ISG20, ISOC1, ITGA2B, ITGA5, ITGA6, ITGAL, ITGB1BP1, ITGB2, ITGB7, ITM2A, ITPR2, IVNS1ABP, JADE2, JAK1, JAK3, JAML, JAZF1, JCHAIN, JTB, JUNB, JUP, KANSL2, KAT14, KAZN, KCNE5, KCNJ12, KCNN4, KCNQ5, KCTD10, KCTD5, KDM6B, KDM7A, KIAA0040, KIAA1671, KIF14, KIT, KLF1, KLF2, KLHL13, KLHL21, KLHL24, KLRD1, KNOP1, KRCC1, KRT1, KSR1, LAMB2, LAMP1, LAMP2, LAMTOR1, LAPTM4A, LAPTM4B, LARS1, LASP1, LAT2, LBH, LBR, LCP1, LCP2, LDB2, LDHA, LEF1, LETMD1, LGALS2, LHX6, LILRA2, LILRA5, LIN7A, LIX1L, LLPH, LMCD1, LMNA, LMO2, LMO4, LPAR5, LPCAT3, LPGAT1, LPP, LRG1, LRMDA, LRP10, LRP5, LRR1, LRRC58, LRRC59, LSM10, LSR, LUC7L, LYAR, LYL1, LZTFL1, MACROH2A1, MAGED1, MAK16, MAL, MALSU1, MAN1A1, MANF, MAP2K3, MAP3K8, MAPK1, MAPK3, MAPKAPK2, MAPKAPK3, MARCHF8, MARCKS, MARK3, MARVELD1, MAST4, MBNL3, MCM5, MCM6, MCTP2, MCUB, MDH2, METRNL, METTL13, MFSD2A, MGAT4B, MGLL, MGST1, MGST2, MIB2, MICOS10, MICU1, MICU2, MIEF1, MINPP1, MIPEP, MKLN1, MMAB, MMRN1, MNX1, MOB3B, MPIG6B, MPO, MPP1, MPZL2, MR1, MRC1, MRPL14, MRPL15, MRPL16, MRPL20, MRPL24, MRPL3, MRPL35, MRPL36, MRPL4, MRPL51, MRPS12, MRPS15, MRPS17, MRPS25, MRPS6, MRTO4, MS4A1, MS4A2, MS4A3, MS4A4A, MSL2, MSMO1, MSRB3, MT-CO1, MT-CO3, MT-ND3, MT1E, MTCH2, MTHFR, MTMR1, MUC1, MVB12B, MXD1, MYBBP1A, MYC, MYCN, MYEOV, MYH10, MYL4, MYL6, MYNN, MYO5C, NAA20, NAA38, NAGK, NAT10, NBR1, NCBP2AS2, NCF2, NCKAP1L, NCLN, NCOR2, NCR3, NDFIP1, NDUFAB1, NDUFAF4, NDUFAF8, NECAB1, NECTIN1, NEDD4L, NFATC2, NFATC3, NFE2L2, NFKBIE, NHP2, NHSL3, NIBAN2, NIFK, NIP7, NIPA2, NKG7, NLRP3, NMB, NME1, NME4, NMNAT3, NMU, NNAT, NOA1, NOC3L, NOD2, NOG, NOLC1, NOP14, NOP16, NOP58, NQO1, NRGN, NSDHL, NUAK2, NUCB2, NUCLEOLIN, NUDC, NUP54, NXT1, NXT2, OAF, ODC1, OFD1, OGA, OGFRL1, OPN3, OPTN, ORAI2, ORAI3, ORMDL3, OSM, OTUB2, P2RX5, P2RY6, P2RY8, PA2G4, PACC1, PACSIN1, PAG1, PAICS, PAIP2B, PAK1, PALD1, PAOX, PARP8, PARVB, PCBP2, PCLAF, PDCD4, PDE3B, PDIA6, PDK3, PDLIM1, PDSS1, PEAK1, PEBP1, PECAM1, PF4, PFAS, PFDN5, PFN2, PGK1, PGM2L1, PGRMC2, PHACTR1, PHB1, PHF21A, PHF5A, PHF6, PHF8, PIEZO2, PIGR, PIGT, PIGW, PIK3C3, PIK3IP1, PIM1, PIM2, PIM3, PIMREG, PINK1, PITHD1, PITPNM2, PKIB, PKP4, PLAAT3, PLAAT4, PLAC8, PLCB2, PLCG2, PLCXD1, PLEKHG3, PLIN2, PLP2, PLPP1, PNKD, PNP, PNPLA4, PNRC1, POLE3, POLM, POLR1C, POLR2L, POLR3K, POP7, PPA1, PPDPF, PPIL3, PPM1H, PPP1CC, PPP1R12A, PPP1R14A, PPP2R2D, PPP2R5C, PPT1, PRAM1, PRDM1, PRDX1, PRDX3, PRDX4, PRELID1, PREX1, PRF1, PRKACA, PRKACB, PRKAR1A, PRKCB, PRKCQ, PRMT2IP, PRMT5, PROK2, PROS1, PRR5L, PRTN3, PSMA7, PSMB9, PSME1, PSME3, PSMG1, PTAFR, PTDSS1, PTGDR, PTGER1, PTGER2, PTGES3, PTGS1, PTMA, PTPRC, PTPRE, PTRH2, PTTG1, PTTG1IP, PTX3, PVALB, PWWP2B, PXDN, PXK, PXN, QDPR, QPCT, R3HDM2, RAB11FIP4, RAB27A, RAB27B, RAB31, RAB32, RAB37, RAB3D, RAB5A, RAB5B, RAB5IF, RAB6B, RABEPK, RAD23B, RAE1, RALBP1, RALGAPA2, RAN, RANBP1, RAP2C, RAPGEF1, RASGEF1B, RASGRP1, RASL10A, RASSF4, RASSF5, RBM38, RBM39, RBPJ, RCHY1, RDH10, RELT, RERE, REXO2, RFK, RFLNB, RFTN1, RFX3, RGL4, RGS1, RGS10, RHBDF2, RHOU, RIOX2, RIPOR3, RNASE1, RNASE2, RNASE3, RNASE6, RNF213, RNF24, RNPEP, RORA, RPL22L1, RPL27A, RPN1, RPS19BP1, RPS29, RPS6KA1, RPS6KA2, RRP12, RUBCNL, RUNX1, RUNX2, RUNX3, S100A4, S100A6, S100A8, S100A9, SALL2, SAMHD1, SAMM50, SAP30L, SASH3, SAT2, SCAMP2, SCARF1, SCD, SCD5, SCN3A, SCN4B, SCO1, SCO2, SDC1, SDCBP, SDF2L1, SDSL, SEC11A, SEC13, SECISBP2L, SEH1L, SEL1L3, SELPLG, SEMA4D, SEPTIN1, SEPTIN11, SEPTIN6, SEPTIN7, SEPTIN9, SERBP1, SERINC2, SET, SF3B5, SFMBT2, SFT2D2, SFXN4, SH2D1A, SH2D2A, SH2D3C, SHB, SHMT1, SIN3A, SIRPA, SKAP2, SKIL, SLAMF7, SLBP, SLC15A4, SLC16A1, SLC17A9, SLC19A1, SLC1A4, SLC1A5, SLC25A17, SLC25A3, SLC25A32, SLC25A46, SLC29A1, SLC29A3, SLC2A5, SLC30A1, SLC35B1, SLC38A5, SLC39A14, SLC43A2, SLC43A3, SLC45A3, SLC5A3, SLC5A6, SLC7A5, SLFN5, SLIRP, SMAD7, SMARCAL1, SMIM14, SMIM3, SMYD3, SNCA, SNRPD1, SNU13, SNX20, SNX5, SOCS3, SORL1, SOS1, SOX4, SPARC, SPCS3, SPIB, SPIN4, SPINK2, SPINT2, SPN, SPON2, SPP1, SPR, SQSTM1, SRGN, SRM, SRP14, SRPRB, SRSF1, SRSF2, SRSF3, SRSF7, SS18L2, SSBP1, SSBP2, SSBP4, SSH2, SSR1, SSTR2, ST3GAL1, STAB1, STAM, STARD7, STAT1, STIM1, STING1, STK17A, STK17B, STMN1, STMN3, STOM, STON2, STRAP, STX11, STX3, STX7, STXBP5, SUCO, SURF4, SUSD3, SVIP, SYK, SYNGR1, SYNGR2, SYNRG, SYT2, TAF9, TAFA2, TAGAP, TAGLN2, TAL1, TAOK3, TAPBP, TAPBPL, TASL, TAX1BP1, TBC1D25, TBC1D2B, TBCCD1, TCEA2, TCEAL3, TCF4, TCP1, TCTN3, TDG, TDRD7, TEAD3, TENT5A, TENT5C, TES, TESC, TEX261, TFAM, TFB2M, TFDP1, TFEC, TFPI, TFRC, TGFA, TGFBR3, TGIF1, TGM2, THBS1, THOC1, TIAM2, TIMCC, TIMM10, TIMM10B, TIMM50, TIMM8A, TIMP1, TIMP3, TINAGL1, TLE5, TLN1, TLR10, TM7SF3, TM9SF2, TMCC1, TMCO1, TMEM109, TMEM123, TMEM131L, TMEM144, TMEM147, TMEM158, TMEM163, TMEM165, TMEM273, TMEM33, TMEM38B, TMEM70, TMEM97, TMIGD2, TMSB10, TNFAIP2, TNFAIP6, TNFAIP8, TNFRSF13C, TNFRSF17, TNFRSF19, TNFSF13B, TNIP1, TNS1, TOP2A, TOX, TOX2, TP53INP1, TPM4, TRA2B, TRAF3IP3, TRAM2, TRAPPC6A, TRAPPC6B, TRH, TRIAP1, TRIM22, TRIM6, TRIM69, TRIM71, TRMT1, TRMT10C, TSC22D1, TSEN34, TSLIG3A, TSNAX, TSPAN14, TSPAN18, TSPAN7, TSR1, TSTD1, TTC39B, TTLL12, TUBA1A, TUBA4A, TUBB, TUBB6, TXN, TXNIP, TXNL4A, TYROBP, UAP1, UAP1L1, UBA2, UBA7, UBALD2, UBC, UBE2G2, UBE2H, UBE2J1, UBE2R2, UBE3B, UBL7, UBQLN1, UBXN7, UCHL3, UCP2, UNC5B, UQCC5, UQCRB, UQCRFS1, UROD, USF2, USP11, USP34, USP39, UTP15, UTP18, VAMP2, VAMP5, VAT1, VAV3, VDAC1, VDAC3, VDR, VMA21, VPS37A, VPS37B, VSIR, WDR36, WDR4, WDR5, WDR74, WIPF1, WIPF2, WNK1, WNT5B, WRNIP1, XBP1, XIAP, XK, YAE1, YBX3, YPEL1, YPEL3, YPEL5, YRDC, YWHAG, ZBTB33, ZBTB34, ZCCHC3, ZDHHC19, ZFAND3, ZFAND6, ZFP36L1, ZG16B, ZMAT3, ZMPSTE24, ZNF175, ZNF358, ZNF428, ZNF493, ZNF506, ZNF578, ZNF580, ZNF593, ZNF609, ZNF618, ZNF691, ZNF765, ZNF836, ZNF853, ZNF865, ZNHIT6, ZNRF1, ZNRF2, ZPR1, ZSWIM4, ZYG11B

Column: Table_1.xlsx-Sheet_1-Unnamed_10
Caption: while TCF7 and ZBTB16 were only upregulated with T-BET overexpression ( Figure 1A ; **Supplementary Table 1**)  Click here for additional data file
Genes (199): ABCC1, ABCG1, ABHD2, ABTB3, ACSL4, ACSS1, ADGRG3, AIF1, AK4, AK5, AKAP19, ALOX5AP, ANXA2, ANXA2R, AOX1, APLP2, ARHGEF17, ASH2L, ATP5MC3, B3GNT7, B4GALT1, BCAT1, BCS1L, BEX1, BMX, BNIP3, C12orf60, C1R, CA12, CAMSAP1, CD164, CD177, CD1C, CD200R1, CD300A, CD44, CD52, CD81, CD86, CD93, CD96, CDH1, CDH23, CDKN2D, CEBPA, CFLAR, CHRNA3, CHRNB4, CHST13, CLC, CLTC, CNR2, CSTA, CTBP2, CTSB, CTSG, CXCR3, CXCR4, CYLD, CYP1B1, CYSTM1, DLC1, DOCK10, DUSP3, DUSP4, EFNA1, EHD3, EMID1, EOMES, EPB41, EPSTI1, ERCC1, ETS1, EVI2B, F3, FASLG, FBXO7, FGR, FLNB, FURIN, GCH1, GIMAP4, GIMAP6, GLIPR1, GLT1D1, GNB4, GNG8, GP9, GPCPD1, GPX1, GRAP2, GREB1, GSTP1, GTPBP8, GZMH, HBA1, HES1, HLA-B, HLA-DRA, HLA-DRB1, HLA-E, HP, HRH2, HSPA8, HVCN1, IKZF3, IL10RA, IL6R, IRF1, ISG20, ITGA5, ITM2A, JAML, JUN, KCTD10, KLRD1, LDHA, LGALS2, LRP10, LST1, LTB, MAP2K3, MAP3K8, MARCKS, MGST2, MPO, MPZL2, MS4A1, MS4A2, MUC1, MXD1, MYO5C, NCOA4, NHERF1, NKG7, NLN, NUAK2, OFD1, ORAI2, P2RX5, PARVB, PBX1, PDE3B, PDLIM1, PIK3IP1, PIM1, PLAAT3, PLAAT4, PLAC8, PLAUR, PLIN2, PLP2, PPT1, PREX1, PRSS23, PRTN3, PTAFR, PTGDR, RAB27A, RASL10A, RBPJ, RCHY1, RNASE2, RNASE3, RNF24, RPS6KA2, RRN3, SDC1, SELPLG, SERINC2, SFRP5, SKIL, SLC15A4, SLC29A3, SLC9D1, SMIM14, SORL1, SPINK2, SRGN, ST3GAL1, TBC1D2B, TESC, TGFBR3, TM9SF2, TMEM273, TOX, TRAPPC6B, TSC22D1, TSPAN7, TTC7B, UBALD2, UBE2R2, USP34, VAT1, ZBTB33, ZDHHC19, ZFAND6, ZNF683, ZNRF1

Column: Table_3.xlsx-Sheet1-Unnamed_0
Caption: genes in the T-BET- and EOMES-overexpression cultures, respectively ( Figure 3B , right panel; **Supplementary Table 3**)  Click here for additional data file
Genes (631): AACS, ABHD17A, ABLIM1, ACP6, ACTN1, ACVR2A, ACVR2B, ADAM8, ADD3, ADGRE5, ADGRG1, ADGRG3, ADGRL1, ADRB1, ADRB2, AFAP1L2, AFF3, AHDC1, AHNAK, AIF1, AKAP7, AKR1C3, ALOX5AP, ANP32A, AOAH, APBB2, APMAP, ARHGEF12, ARHGEF3, ARID5A, ARL3, ARPC5L, ARRB2, ARSD, ARSG, ASCL2, ASPH, ATIC, ATP10A, ATP6V0A1, ATXN1, B3GNT2, BCL2A1, BCL7C, BEX2, BFSP1, BLVRA, BNC2, BSPRY, C1orf162, C1orf21, CAMK1, CAMK1D, CAMK2D, CARD19, CASP1, CASP4, CAST, CCDC167, CCL1, CCL23, CCL3, CCL3L3, CCL4, CCL5, CCNJL, CCPG1, CD101, CD109, CD14, CD160, CD200R1, CD226, CD300C, CD300LB, CD52, CD59, CD69, CD7, CD74, CD81, CD82, CD84, CD96, CDC25B, CDC34, CDCP1, CDK5R1, CEBPD, CEMIP2, CENPC, CEP43, CERCAM, CERK, CETN2, CFAP36, CHCHD10, CHN2, CHPF, CLN5, CLSTN3, CMTM3, COLQ, CRIM1, CRTAM, CRTC3, CRY1, CRYBG2, CSF2RB, CST7, CSTB, CTBP2, CTNNA1, CTNNBIP1, CTSW, CXCR2, CXCR3, CXCR4, CXCR6, CXXC5, CYB561D2, CYBA, CYBB, CYP1B1, CYS1, CYSTM1, DAAM1, DBN1, DCAKD, DDHD1, DENND10, DENND2D, DGKD, DHRS3, DNAJB12, DOCK10, DOK3, DSTN, DUSP16, DUSP23, EBAG9, ECPAS, EEIG1, EGLN3, ELOVL5, ENPP4, ENPP5, EOMES, ERGIC1, ETF1, ETNK1, ETS1, F2R, F2RL3, FADS1, FAM107B, FAM120AOS, FAM135A, FAM78A, FASLG, FCGR2A, FCGR2B, FCGR2C, FCGR3A, FCGR3B, FER, FERMT2, FES, FGD4, FHIT, FHL3, FILIP1L, FKBP11, FKBP5, FOXO3, FRMD4B, FTL, FUT8, FXYD5, FXYD7, FYCO1, FZD6, GAB3, GALK1, GAPT, GAS7, GATA3, GBP5, GIMAP2, GIMAP4, GIMAP5, GIMAP8, GLIPR1, GLIPR2, GLTP, GMPS, GNAQ, GNG2, GNLY, GNPDA1, GOLIM4, GPD2, GPR155, GPR34, GPR82, GPRIN3, GPX1, GRAMD1A, GRAMD1B, GSE1, GSN, GTPBP8, GYG1, GYPC, GZMK, HCLS1, HDAC7, HECTD1, HEG1, HELZ, HES6, HIPK2, HLA-C, HLA-DMB, HLA-DQB1, HLA-F, HMOX2, HPS3, HSPA1A, ICAM2, ID2, IER3, IER5L, IFNGR1, IFTAP, IKZF1, IKZF2, IKZF3, IL10RA, IL12RB2, IL16, IL17D, IL18, IL18RAP, IL27RA, ILKAP, INO80C, INPP4A, INPP4B, INPP5F, IRAK2, ITCH, ITGA5, ITGA6, ITGAX, ITGB7, ITPR1, IVD, JAKMIP2, JUN, JUND, KCNJ3, KDELR2, KDM6B, KIF3B, KIFC3, KIR2DL1, KIR2DS4, KIR3DL1, KIT, KLC1, KLF13, KLF7, KLHDC7B, KLRG1, KRT81, LAT2, LBH, LDB2, LEF1, LGALS9B, LILRA2, LIMA1, LIMD2, LITAF, LMO4, LPAR5, LPGAT1, LRFN1, LRFN3, LRRC4, LY86, LYSMD2, LYZ, MAF, MAN1B1, MAP2K3, MAP3K3, MAP4K1, MAP4K4, MAPK12, MAPK13, MAPK3, MAPKAPK2, MAPKBP1, MARCHF3, MB, MBOAT7, MCC, MEF2A, METRN, METTL9, MFGE8, MGAT4A, MGAT4B, MKNK1, MLEC, MLLT11, MLLT6, MPIG6B, MPP1, MPZL3, MRPS27, MSI2, MTO1, MTREX, MTSS1, MYO1E, MYO6, MYO9B, NAALADL1, NARS1, NBL1, NCF2, NCF4, NCOA1, NCOR2, NDST1, NECTIN3, NEDD9, NEK6, NELFCD, NEO1, NFATC1, NFE2L3, NFIC, NFKBIE, NIBAN1, NINJ2, NMRAL1, NPC1, NPEPL1, NR1H3, NR4A2, NSMCE1, NTAQ1, NUAK2, NUCB2, OPHN1, ORAI1, ORAI2, OTULIN, OTULINL, P2RX7, P2RY11, P3H4, PABPC1, PAFAH2, PAG1, PARVB, PATL2, PCBP4, PCED1B, PCID2, PDE6B, PDE6G, PDE7B, PDE9A, PDGFA, PDGFD, PDLIM1, PECAM1, PEG10, PFKFB3, PGD, PHACTR2, PHLDB2, PIEZO1, PIK3AP1, PITPNC1, PKIA, PLA2G2C, PLAAT3, PLAUR, PLCL2, PLEK, PLEKHA1, PLEKHD1, PLEKHG3, PLEKHO2, PLIN2, PLXDC2, PLXNA4, PM20D2, PMPCA, PNRC1, POC5, PPFIBP1, PPFIBP2, PPM1D, PPM1L, PPP1R16B, PPP1R3F, PPP3CA, PRDX6, PRIMPOL, PRKCA, PRKCB, PRKCD, PRKCH, PRKCQ, PRKX, PRMT2IP, PRMT7, PRPF6, PRR5, PRSS2, PSMD1, PTGER4, PTGS2, PTPN7, PTPRE, PXYLP1, PYCARD, PYHIN1, RAB11FIP1, RAB27A, RAB3D, RAB44, RAB9A, RABEP2, RAMP1, RARG, RASGRP1, RASSF2, RASSF4, RASSF8, RBM38, RCOR3, REEP5, RERE, RGS10, RGS18, RHOB, RIOX2, RIPOR1, RMDN3, RMND5A, RNASE6, RNF157, RNF166, RNF24, ROBO3, RORA, RPS6KA2, RRAS2, RRBP1, RUNX1, S100A4, S100A6, S100Z, SAMD3, SAT1, SDCBP, SDF2L1, SEC11C, SEC24C, SEC31A, SELL, SERPINB6, SERPINB9, SERPINE2, SESN1, SGSH, SGSM3, SH2D1A, SH2D2A, SH3BGRL3, SH3BP5, SH3KBP1, SHISA5, SIGLEC10, SIGLEC14, SIGLEC7, SIRT2, SLAMF7, SLAMF8, SLC15A4, SLC16A6, SLC1A3, SLC2A6, SLC31A2, SLC35D2, SLC39A10, SLC44A2, SLC4A10, SLC4A4, SLC7A5, SLC7A6, SLC7A7, SLCO3A1, SMAD3, SMAD6, SMARCAL1, SMIM3, SNAI3, SNN, SNX4, SOCS2, SOCS6, SORL1, SPART, SPATA13, SPINK2, SPINT2, SPIRE1, SPN, SPNS3, SPRY1, SPRY2, SRGAP3, SSBP2, SSBP3, ST6GAL1, STAM, STAP1, STARD3NL, STING1, STK17A, STX17, SUSD3, SVIL, SYNE2, SYNE3, SYNJ2, SYTL2, TAGAP, TAGLN2, TAX1BP3, TBC1D14, TBL1X, TBXAS1, TCEAL8, TESK1, TFEB, TGFBR1, TGFBR2, TGFBR3, TGIF1, THBS1, THEM4, THG1L, TIAM1, TIAM2, TIE1, TIGIT, TIMP1, TLCD2, TLE4, TMEM123, TMEM131L, TMEM147, TMEM184B, TMEM217, TMEM273, TMEM64, TMEM71, TNFRSF10B, TNFRSF11A, TNFRSF18, TNFRSF1A, TNFRSF1B, TNFSF12, TNR, TOX, TP53I3, TRIM14, TRIM22, TRIM4, TRIM47, TRPS1, TSPAN13, TSPAN15, TSPAN18, TSPAN2, TSPAN3, TSPAN33, TSPAN4, TST, TTC9, TXK, TYW3, UAP1L1, UBE2Q2, USP12, USP20, USP44, VAMP5, VCL, VDR, VEZF1, VSIR, VSTM2L, WDR7, XKR3, ZBTB10, ZBTB46, ZBTB7A, ZCCHC17, ZDHHC14, ZDHHC18, ZDHHC3, ZEB2, ZFHX3, ZFP3, ZG16B, ZNF682, ZNF683, ZNF821, ZNF853, ZNRF1
